Paper: PMC12250015
Source: Rummagene, which extracts columns of genes from supplementary tables. Genes are given as human symbols even where the study used another organism, and not in the table's order.

Column: ijms-26-06255.nxml-Table_1-Gene
Genes (9): CCN2 FN1 GAPDH PPARGC1A SERPINE1 SFRP1 SOD2 TBP TFAM
